Paper: PMC3563501
Gene lists read by software from the paper's tables and supplementary files (Rummagene). Names were converted to human gene symbols, whatever the organism studied; row order is not kept.

Column: 2043-9113-3-2.nxml--Gene_name
Caption: miRNAs of a minimum of 7 matching nucleotides on the longest human LMNA transcript **3**  miRNAs validated targets, hierarchical orderSPI1SRGAP2ST3GAL4STAT3STK39STMN2SYNE1TARBP2TBK1TCF21TCF3TCL1ATGFBR2TGIF2TIMM8ATLR2TNRC6ATOM1TOP2BTRIM63TRPM3TWIST1UBL4AVAMP2VDRWEE1WISP2XPO5YY1ZAP70ZEB2ZNF135ZNF77ZNF828ZNRD1
Genes (50): AGO1, AGO2, AKT1, APC, ATN1, BACE1, BCL2, BCL6, BDNF, BIRC3, CCND1, CCNE2, CD44, CDC25A, CDK6, CDKN1A, CDKN2A, CDKN2D, CEBPA, COX8A, CREB1, DDX20, DGCR8, DICER1, DROSHA, E2F1, E2F3, E2F5, ELSPBP1, EPHB2, ERBB2, EZH2, FASN, FOXO1, FOXP1, GEMIN4, HDAC9, HMGA2, IFNG, IL1B, IL6, JAK2, JUN, KLF4, KRAS, MTOR, MYC, NFKB1, TP53, VEGFA

Column: 2043-9113-3-2.nxml--Gene_name_1
Genes (49): ACSL1, ACTB, AMELX, ANLN, ANP32B, ARCN1, ARIH2, ATF6, ATP2A2, ATP6V1B2, AXIN2, BAMBI, BAX, BBC3, BCR, BNIP3L, BRAP, BRCA1, CALB1, CAV1, CBX7, CCND2, CCND3, CCNE1, CCNF, CCPG1, CD19, CD28, CD4, EPCAM, INKA2, LIN28A, MAPK8, MECP2, MITF, MYCN, PAK3, PROM1, PTEN, SCPEP1, SIRT1, SOAT1, STMN1, TLR4, TMEM8B, TP73, WNT1, ZEB1, ZNRD2

Column: 2043-9113-3-2.nxml--Gene_name_2
Genes (50): AGO4, CD46, CD47, CDC14A, CDC20B, CDC25C, CDC42, CDH1, CDK4, CDKN1B, CEBPB, CHEK1, CHRD, CISH, CKAP4, CNN3, COL11A2, COL2A1, COL9A1, COMP, CREBZF, CRIM1, CSF1, CTNNB1, CTNNBIP1, CXCL12, CYP2A6, CYP3A4, DCT, DDIT3, DDIT4, DDX4, DKK2, DLL1, DNMT1, ECD, EGFL7, EGFR, ELAVL1, ELAVL2, ELK3, ENAM, ERBB4, ETS1, FGF8, FMR1, FOXG1, FOXJ1, FZR1, S1PR4

Column: 2043-9113-3-2.nxml--Gene_name_3
Genes (50): AGFG1, G6PD, GABPA, GHRHR, GRB2, GRIA1, GRIN2A, GRIN2B, GRM3, GRM7, GSX2, GULP1, HBEGF, HDAC1, HDAC2, HELLS, HES1, HGF, HLCS, HMGXB4, HMOX1, HNF4A, HOXA5, HUWE1, IGF1, IGFALS, IKBKB, IL2RA, IL7R, ING2, IRAK1, IRAK2, IRF1, IRF9, IRS1, JAG1, KCNMA1, KDM5B, KIF23, KIT, LAMC2, LARP4, LARP6, LEF1, LIF, LMX1A, LOX, LRPAP1, MAP1LC3A, MAP2K1

Column: 2043-9113-3-2.nxml--Gene_name_4
Genes (50): MAP2K3, MAP3K12, MAP3K9, MAPK14, MAPK3, MAPKAPK2, MCL1, MDC1, MDM2, MDM4, MEIS2, MEST, MET, MGST1, MMP13, MOCOS, MPI, MYB, MYBL1, MYD88, MYOD1, NBN, NDRG1, NDUFA2, NEUROD1, NEUROG3, NF2, NFE2L2, NFYC, NOG, NOL3, NOS2, NOS3, NOTCH1, NPAT, NPC1, NR1H4, NR2E1, NRAS, NTRK3, OCA2, PAK1, PAWR, PAX6, PDGFA, PEA15, PHGDH, PIK3CA, PIWIL1, PMP22

Column: 2043-9113-3-2.nxml--Gene_name_5
Genes (50): POU2F2, POU4F2, PPARG, PPIG, PPP1R13L, PRB1, PRDM1, PRKAR1A, PRMT5, PRNP, PTPN12, PTPN13, PXMP2, RAB22A, RAB34, RAG2, RASSF1, RB1, RBBP6, RCOR1, RELB, REST, RGS3, RNMT, RNPC3, ROBO2, ROS1, RPE, RPS19, RTEL1, RUNX1, RUNX2, RUNX3, SEC24D, SEMA6A, SERPINE1, SFRP1, SH2B2, SLC11A1, SLC12A1, SLC22A3, SLC27A4, SLC2A1, SLC7A5, SMARCA5, SND1, SOCS1, SOX2, SOX9, SRSF2

Column: 2043-9113-3-2.nxml--Gene_name_6
Genes (35): CCN5, CHAMP1, POLR1H, SPI1, SRGAP2, ST3GAL4, STAT3, STK39, STMN2, SYNE1, TARBP2, TBK1, TCF21, TCF3, TCL1A, TGFBR2, TGIF2, TIMM8A, TLR2, TNRC6A, TOM1, TOP2B, TRIM63, TRPM3, TWIST1, UBL4A, VAMP2, VDR, WEE1, XPO5, YY1, ZAP70, ZEB2, ZNF135, ZNF77
